Source: Rummagene, which extracts columns of genes from supplementary tables. Genes are given as human symbols even where the study used another organism, and not in the table's order.

Genes (12): PTPRC ITGA1 CD34 KIT ITGA6 NT5E PROM1 CEACAM5 CD44 ANPEP ABCG2 THY1
Column: mmc3.docx-0-Unnamed_0
Caption: or very little truncated GCase protein. We characterized the surface immunophenotype of the MASCs (**Supplementary Table 3**)  Supplementary Table 3Immunophenotype of human MASCs at passage 3

Genes (8): TBP B2M HSPA5 HSPA1A HMBS GBA1 TUBB HPRT1
Column: mmc4.docx-0-Gene
Caption: Supplementary Table 4List of qPCR primers and probes

Paper: PMC6306395
